Gene lists read by software from the paper's tables and supplementary files (Rummagene). Names were converted to human gene symbols, whatever the organism studied; row order is not kept.

Genes (1831): AAAS, AAMP, AARS1, AASDHPPT, ABCC1, ABCC4, ABCC5, ABCE1, ABCF1, ABCF2, ABCG2, ABHD14B, ABI1, ACACA, ACAP2, ACAT1, ACAT2, ACBD3, ACKR3, ACLY, ACO2, ACOT7, ACP1, ACSL3, ACSL4, ACTA1, ACTL6A, ACTN1, ACTN4, ACTR10, ACTR1A, ACTR2, ACTR3, ACVR1B, ACY1, ADAM10, ADAM15, ADAM17, ADAM9, ADAMTSL4, ADCY9, ADD1, ADGRE5, ADGRG1, ADGRG2, ADGRG6, ADH5, ADI1, ADK, ADRM1, ADSL, ADSS2, AFP, AGFG1, AGL, AGO2, AGRN, AHCY, AHCYL1, AHNAK, AHNAK2, AHSA1, AIDA, AIFM1, AIMP1, AIMP2, AIP, AK1, AKR1B1, AKR7A2, AKR7L, AKT2, ALDH16A1, ALDH7A1, ALDOA, ALDOC, ALOX12, ALPP, ALYREF, AMPD2, ANGPTL3, ANKRD28, ANO6, ANP32A, ANP32B, ANTXR1, ANXA1, ANXA11, ANXA2, ANXA3, ANXA4, ANXA5, ANXA6, ANXA7, AP1B1, AP1G1, AP1M1, AP1S1, AP2A1, AP2A2, AP2B1, AP2M1, AP2S1, AP3B1, AP3M1, APEH, APEX1, APLP2, APOB, APOM, APP, APPL1, APRT, AQP1, AQP3, ARAF, ARCN1, ARF4, ARF5, ARF6, ARFGEF2, ARHGAP1, ARHGAP17, ARHGAP18, ARHGAP45, ARHGDIA, ARHGEF1, ARL1, ARL2, ARL8A, ARL8B, ARPC1A, ARPC1B, ARPC2, ARPC3, ARPC5L, ARRB1, ARRDC1, ASAP2, ASNS, ASS1, ATG101, ATG16L1, ATG3, ATG7, ATG9A, ATIC, ATL3, ATP11A, ATP11C, ATP1A1, ATP1B1, ATP1B3, ATP2A2, ATP2B1, ATP2B4, ATP2C1, ATP6AP1, ATP6V1A, ATP6V1C1, ATP6V1E1, ATP6V1G1, ATP6V1H, ATP7A, ATP9A, ATRN, ATXN10, AURKB, B2M, B4GALT1, BABAM2, BAG2, BAG3, BAG5, BAG6, BAIAP2, BAIAP2L1, BCAM, BCAP31, BIN1, BIRC2, BIRC6, BKGD, BLMH, BLVRA, BLVRB, BMP1, BPNT1, BPNT2, BRCC3, BRIX1, BROX, BSG, BST2, BTN2A1, BUB3, BZW1, BZW2, C19orf33, C1QTNF3, C2, C4A, C5AR1, CAB39, CACYBP, CAD, CALCOCO1, CALD1, CALR, CAMK2G, CAND1, CANX, CAP1, CAPG, CAPN1, CAPN2, CAPN7, CAPRIN1, CAPZA1, CAPZA2, CAPZB, CARHSP1, CARM1, CARMIL1, CARS1, CASK, CAV1, CAVIN1, CBR1, CBS, CBX3, CCAR1, CCDC22, CCDC50, CCDC6, CCM2, CCN1, CCNB1, CCPG1, CCT2, CCT3, CCT4, CCT5, CCT6A, CCT7, CCT8, CD109, CD151, CD276, CD2AP, CD44, CD46, CD55, CD58, CD59, CD63, CD70, CD81, CD82, CD9, CDA, CDC123, CDC16, CDC23, CDC37, CDC42, CDC42BPA, CDC42BPB, CDC42SE1, CDC50A, CDK1, CDK17, CDK2, CDK4, CELSR2, CEMIP, CEMIP2, CEP55, CFD, CFL1, CFL2, CHD4, CHMP1A, CHMP1B, CHMP2A, CHMP3, CHMP4A, CHMP4B, CHORDC1, CHUK, CIAO1, CIAPIN1, CKAP4, CKAP5, CKB, CKMT1A, CLASP1, CLDND1, CLIC1, CLIC4, CLINT1, CLIP1, CLMP, CLTA, CLTB, CLTC, CLTCL1, CLUH, CMBL, CMPK1, CMTM6, CNBP, CNN2, CNNM2, CNNM4, CNOT1, CNOT12, CNOT9, CNP, CNTN1, COASY, COL4A1, COL5A1, COPA, COPB1, COPB2, COPG1, COPG2, COPS2, COPS3, COPS4, COPS5, COPS7A, CORO1B, COTL1, CPD, CPM, CPNE1, CPNE2, CPNE3, CPNE8, CPS1, CPSF1, CRABP2, CRIM1, CRIP1, CRIP2, CRKL, CRYZ, CS, CSDE1, CSE1L, CSK, CSNK1A1, CSNK1E, CSNK1G1, CSNK1G3, CSNK2A1, CSNK2A2, CSNK2B, CSPG4, CSRP1, CSRP2, CSTB, CSTF3, CTDSP1, CTH, CTNNA1, CTNNAL1, CTNND1, CTPS1, CTPS2, CTSB, CTSC, CTSZ, CTTN, CUL1, CUL2, CUL3, CUL4A, CUL4B, CXADR, CXCR4, CYB5B, CYB5R3, CYCS, CYFIP1, CYFIP2, CYRIB, CYSTM1, DAB2, DAG1, DAGLB, DAPK2, DARS1, DAZAP1, DBNL, DCAF7, DCAF8, DCTN1, DCTN2, DCTN4, DCXR, DDAH1, DDB1, DDI2, DDOST, DDR1, DDR2, DDT, DDX1, DDX17, DDX19A, DDX21, DDX39B, DDX3X, DDX5, DDX6, DERA, DHCR24, DHX15, DHX16, DHX9, DIAPH1, DIP2B, DKC1, DLD, DLG1, DMD, DNAJA1, DNAJA2, DNAJB1, DNAJB4, DNAJC13, DNAJC5, DNAJC7, DNASE1L1, DNM1L, DNM2, DNM3, DOCK1, DOCK10, DOCK5, DOCK7, DPH1, DPP3, DRG1, DRG2, DSC2, DSG2, DSTN, DUT, DYNC1H1, DYNC1I2, DYNC1LI1, DYNC1LI2, DYNLL1, DYNLT3, EBNA1BP2, ECE1, ECEL1, ECPAS, EDF1, EDIL3, EEF1A1, EEF1D, EEF1E1, EEF1G, EEF2, EFHD2, EFNB1, EFR3A, EFTUD2, EGFR, EHD1, EHD2, EHD4, EIF1AX, EIF2A, EIF2B1, EIF2B4, EIF2S1, EIF2S2, EIF2S3, EIF3A, EIF3B, EIF3C, EIF3D, EIF3E, EIF3F, EIF3G, EIF3H, EIF3I, EIF3L, EIF3M, EIF4A1, EIF4A2, EIF4A3, EIF4B, EIF4E, EIF4G1, EIF4G2, EIF4H, EIF5, EIF5A, EIF5B, EIF6, ELAVL1, ELMO2, ELOB, ELOC, ELP1, ELP2, ELP3, EMD, EML4, EMP2, EMP3, ENAH, ENG, ENO1, ENOPH1, EPB41L1, EPB41L2, EPHA2, EPHB4, EPHX1, EPN1, EPPK1, EPRS1, EPS15, ERAP1, ERBB2, ERBIN, ERP29, ESD, ESYT1, ETF1, EVL, EWSR1, EXOC1, EXOC2, EXOC4, EXOC5, EXOC7, EXOC8, EZR, F11R, FAF1, FAM120A, FAM234A, FAM3C, FAP, FARP1, FARP2, FARSA, FARSB, FAS, FASN, FAT1, FAT4, FAU, FBL, FBLN2, FBN1, FBP1, FDPS, FEN1, FER, FERMT1, FERMT2, FGB, FH, FHL2, FIBP, FKBP15, FKBP1A, FKBP4, FKBP5, FLII, FLNB, FLOT1, FLOT2, FLVCR1, FMNL1, FMNL2, FN3KRP, FNBP1L, FOLR1, FRYL, FSCN1, FSTL3, FTH1, FTL, FUBP1, FUCA2, FUS, FXR1, FYN, FZD6, G3BP1, G6PD, GAA, GABARAP, GABARAPL1, GABARAPL2, GAK, GALE, GALK1, GALNT2, GALNT7, GAMT, GANAB, GAPDH, GAPVD1, GARS1, GART, GATAD2B, GBF1, GCLC, GCLM, GCN1, GDA, GDI1, GDI2, GEMIN5, GET3, GFPT1, GGCT, GIPC1, GJC1, GLG1, GLMN, GLO1, GMDS, GMPPA, GMPPB, GMPS, GNA11, GNA13, GNAI1, GNAI3, GNAS, GNB1, GNB2, GNE, GNG12, GNL1, GNPDA1, GNPDA2, GNPNAT1, GOLGA2, GOLGA7, GOLPH3, GORASP2, GOSR1, GOT1, GOT2, GP1BA, GPC1, GPHN, GPI, GPR107, GPR108, GPR37, GPRC5A, GPRC5C, GPS1, GRB2, GRK2, GRK6, GRN, GSK3B, GSPT1, GSR, GSTA5, GSTM3, GSTM5, GSTO1, GTPBP1, GTPBP2, GYG1, GYS1, H1-2, H1-4, H1-5, H2AC21, H2AC6, H2AC7, H2AX, H2BC11, H2BC5, H3-3A, H3-7, H4C1, HABP2, HAPLN1, HAT1, HDAC1, HDAC2, HDGF, HDLBP, HEBP1, HECTD1, HEG1, HERC4, HEXB, HFE, HGS, HINT1, HIP1, HLA-A, HMGB1, HMGCS1, HNRNPA1, HNRNPA2B1, HNRNPA3, HNRNPAB, HNRNPC, HNRNPD, HNRNPDL, HNRNPF, HNRNPH1, HNRNPH3, HNRNPK, HNRNPL, HNRNPM, HNRNPR, HNRNPU, HPCAL1, HPD, HPRT1, HRAS, HSP90AA1, HSP90AB1, HSP90B1, HSPA2, HSPA4, HSPA4L, HSPA5, HSPA8, HSPA9, HSPB1, HSPBP1, HSPD1, HSPE1, HSPG2, HSPH1, HTATIP2, HUWE1, HYOU1, IARS1, ICAM1, ICOSLG, IDE, IDH1, IDH3A, IDI1, IFI30, IFITM3, IFNGR1, IGF1R, IGF2BP1, IGF2BP3, IGF2R, IGSF3, IGSF8, IL17RA, IL6ST, ILF3, IMPA1, IMPA2, INF2, INPPL1, INSR, IPO11, IPO4, IPO5, IPO7, IPO9, IQGAP2, ISG15, ISYNA1, ITCH, ITGA1, ITGA2, ITGA3, ITGA5, ITGA6, ITGAV, ITGB1, ITGB5, ITIH1, ITIH3, ITM2B, ITPA, ITSN1, JAK1, KARS1, KCMF1, KCNK1, KDELR2, KDM1A, KEAP1, KHDRBS1, KHNYN, KHSRP, KIF23, KIF2A, KIF5B, KIFBP, KIRREL1, KLC1, KLHL13, KLKB1, KNG1, KPNA1, KPNA2, KPNA3, KPNA4, KPNB1, KPRP, KRAS, KRT18, KRT77, KRT8, KTN1, KYNU, L1CAM, LAMA1, LAMA5, LAMB1, LAMC1, LAMTOR3, LANCL1, LANCL2, LAP3, LAPTM4B, LARP1, LARS1, LASP1, LDHA, LDHB, LDLR, LEPROT, LGALS1, LGALS3, LGALS3BP, LGALS8, LIFR, LIMA1, LITAF, LLGL2, LMAN2, LMBRD1, LMNA, LMNB1, LNPEP, LONP1, LPP, LRBA, LRRC1, LRRC40, LRRC47, LRRC57, LRRC59, LRRC8A, LRRC8D, LRRC8E, LRRFIP1, LRSAM1, LSM12, LSM6, LSR, LTA4H, LTBR, LUC7L2, LYN, LYPD3, LYPLA1, M6PR, MACF1, MACROH2A1, MAEA, MAMDC2, MAN2A1, MAN2B1, MAP2K1, MAP2K2, MAP2K3, MAP4, MAP4K4, MAPK1, MAPK14, MAPRE1, MARCKSL1, MARK2, MARS1, MAT2A, MATR3, MBLAC2, MCAM, MCM2, MCM3, MCM4, MCM5, MCM6, MCTS1, MDH1, MDH2, ME1, MEAK7, MELTF, MEMO1, MET, METAP2, MFF, MFGE8, MFSD1, MGST1, MICA, MIF, MINK1, MMP15, MON2, MOV10, MPP1, MPP7, MPZL1, MPZL2, MRI1, MSN, MSRA, MT2A, MTA2, MTAP, MTHFD1, MTMR2, MTOR, MTREX, MTRR, MVB12A, MVP, MYADM, MYCT1, MYG1, MYL9, MYLK, MYO10, MYO1B, MYO1C, MYO1E, MYO9B, MYOF, MYPN, NAA15, NAA25, NAA50, NACA, NAE1, NAGK, NAMPT, NANS, NAP1L1, NAP1L4, NAPA, NAPG, NAPRT, NARS1, NAXE, NBR1, NCAPD2, NCAPG, NCAPH, NCBP1, NCDN, NCK1, NCKAP1, NCOA4, NDC1, NDFIP1, NDFIP2, NDRG1, NDRG3, NECTIN2, NEDD4, NEK7, NEK9, NEO1, NF2, NFKB2, NHERF1, NHERF2, NHLRC2, NHS, NIBAN2, NIF3L1, NLE1, NME1, NME2, NMT1, NNMT, NOLC1, NONO, NOP2, NOP56, NOP58, NOTCH2, NPC1, NPEPPS, NPLOC4, NPM1, NPR1, NPR3, NPTN, NPTX1, NQO1, NQO2, NRBP1, NRDC, NRP1, NRP2, NSF, NSFL1C, NSUN2, NT5C2, NT5E, NTMT1, NUCLEOLIN, NUDC, NUDCD1, NUDT21, NUMB, NUP155, NUP205, NUP88, NUP93, OGA, OGT, OLA1, OLR1, OSBP, OSBPL11, OSBPL9, OSMR, OSTF1, OTUB1, OTULIN, OXCT1, OXSR1, P4HA1, P4HB, PA2G4, PABPC1, PABPC4, PACSIN2, PACSIN3, PAFAH1B1, PAFAH1B2, PAICS, PAIP1, PALLD, PAPSS1, PAPSS2, PARK7, PARP1, PARP4, PARVA, PBK, PCBP1, PCBP2, PCDH1, PCDH7, PCMT1, PCNA, PCNP, PCOLCE2, PCYOX1, PCYT2, PDAP1, PDCD5, PDCD6, PDCD6IP, PDIA3, PDIA4, PDIA6, PDLIM5, PDLIM7, PDXK, PEF1, PEPD, PFAS, PFKFB2, PFKL, PFKM, PFKP, PFN1, PFN2, PGAM1, PGAM4, PGD, PGK1, PGM1, PGM2, PGM3, PGP, PHGDH, PHKB, PHLDA2, PI4K2A, PI4KA, PICALM, PIEZO1, PIK3C3, PIK3R2, PIK3R4, PIP5K1A, PIR, PITPNB, PKLR, PKM, PKN1, PKN2, PKP3, PLAA, PLAUR, PLCB3, PLCL2, PLCXD1, PLD1, PLD3, PLEC, PLEKHB2, PLIN3, PLOD1, PLOD2, PLS3, PLSCR1, PLTP, PLVAP, PLXNA1, PLXNB2, PLXND1, PNP, PNPO, PODXL, POLR2H, POR, PPA1, PPAT, PPFIA1, PPFIBP1, PPIA, PPIB, PPID, PPM1G, PPME1, PPP1CA, PPP1CB, PPP1R12A, PPP1R7, PPP2R1A, PPP2R1B, PPP2R2A, PPP3CA, PPP5C, PPP6C, PPT1, PRDX1, PRDX2, PRDX6, PREP, PRKAA1, PRKACB, PRKAG1, PRKAR1A, PRKAR2A, PRKAR2B, PRKCA, PRKCD, PRKCI, PRKCSH, PRKDC, PRMT1, PRMT5, PRNP, PROCR, PRPF19, PRPF8, PRPS1, PRPS2, PRPSAP2, PRSS21, PRSS23, PSAP, PSEN1, PSMA1, PSMA2, PSMA3, PSMA4, PSMA5, PSMA6, PSMA7, PSMB1, PSMB3, PSMB4, PSMB5, PSMB6, PSMB7, PSMC1, PSMC2, PSMC3, PSMC4, PSMC5, PSMC6, PSMD1, PSMD10, PSMD11, PSMD12, PSMD13, PSMD14, PSMD2, PSMD3, PSMD4, PSMD5, PSMD6, PSMD7, PSMD8, PSMD9, PSME1, PSME2, PSME3, PSME4, PSMG1, PSMG2, PTBP1, PTGES3, PTGFRN, PTGR1, PTK2, PTP4A1, PTPN11, PTPN23, PTPN6, PTPRF, PTPRJ, PTPRS, PTRH2, PUF60, PURA, PURB, PVR, PXN, PYGB, PYGL, QARS1, QPRT, RAB10, RAB11B, RAB12, RAB13, RAB14, RAB18, RAB1A, RAB1B, RAB22A, RAB23, RAB27A, RAB27B, RAB2A, RAB34, RAB35, RAB37, RAB39A, RAB3GAP2, RAB5B, RAB5C, RAB6A, RAB6C, RAB7A, RAB8A, RAB8B, RAB9A, RAC1, RACGAP1, RACK1, RAD23A, RAE1, RALA, RALB, RAN, RANBP1, RANGAP1, RAP1GAP2, RAP1GDS1, RAP2B, RAPH1, RARS1, RASA2, RB1CC1, RBBP7, RBM25, RBM8A, RBP1, RCC1, RCC2, RDH11, RDX, RECQL, REEP5, RELA, RETREG3, RFC3, RFC4, RGN, RHBDF2, RHEB, RHOA, RHOB, RHOF, RHOG, RIPOR1, RNF114, RNF149, RNH1, RNPEP, RO60, ROBO1, ROCK1, ROCK2, ROR1, ROR2, RP2, RPA1, RPL10, RPL10A, RPL11, RPL12, RPL13, RPL13A, RPL14, RPL15, RPL17, RPL18, RPL18A, RPL19, RPL21, RPL22, RPL23, RPL23A, RPL24, RPL26, RPL27, RPL27A, RPL28, RPL29, RPL3, RPL30, RPL31, RPL32, RPL34, RPL35, RPL35A, RPL36, RPL36A, RPL37, RPL37A, RPL4, RPL5, RPL6, RPL7, RPL7A, RPL8, RPL9, RPLP0, RPN1, RPS10, RPS11, RPS12, RPS13, RPS14, RPS15, RPS15A, RPS16, RPS17, RPS18, RPS19, RPS2, RPS20, RPS21, RPS23, RPS24, RPS25, RPS26, RPS27, RPS27A, RPS28, RPS29, RPS3, RPS3A, RPS4X, RPS5, RPS6, RPS6KA3, RPS7, RPS8, RPS9, RPSA, RRAGC, RRAS, RRAS2, RRM1, RRM2, RSL1D1, RSU1, RTCA, RTCB, RTN3, RTN4, RTN4RL2, RUFY1, RUVBL1, RUVBL2, S100A10, S100A11, S100A16, S100A4, SAE1, SAR1A, SARNP, SARS1, SBDS, SBSN, SCAMP1, SCAMP2, SCAMP3, SCARB1, SCPEP1, SCRIB, SCYL1, SCYL2, SDC1, SDC2, SDC4, SDCBP, SEC13, SEC16A, SEC22B, SEC23A, SEC23B, SEC23IP, SEC24C, SEC31A, SELENBP1, SEMA3B, SEMA3C, SEMA4C, SEPTIN10, SEPTIN11, SEPTIN2, SEPTIN6, SEPTIN7, SEPTIN9, SERBP1, SERINC1, SERINC3, SERPINA7, SERPINB1, SERPINB6, SERPIND1, SERPINE2, SERPINH1, SET, SF3A1, SF3A2, SF3A3, SF3B1, SF3B2, SF3B3, SF3B6, SFN, SFPQ, SFT2D2, SGTA, SH2D4A, SH3BGRL3, SH3GL1, SH3GLB1, SHC1, SHCBP1, SHMT1, SHMT2, SKIC2, SKIC8, SLC11A2, SLC12A2, SLC12A6, SLC16A1, SLC16A3, SLC16A6, SLC17A5, SLC19A1, SLC19A2, SLC1A3, SLC1A4, SLC1A5, SLC20A1, SLC26A2, SLC29A1, SLC29A2, SLC2A1, SLC2A3, SLC2A6, SLC31A1, SLC35F2, SLC35F6, SLC38A1, SLC38A2, SLC38A7, SLC39A10, SLC39A6, SLC39A8, SLC3A2, SLC43A2, SLC43A3, SLC44A1, SLC44A2, SLC4A2, SLC4A7, SLC52A2, SLC5A3, SLC5A6, SLC7A11, SLC7A2, SLC7A6, SLC9A1, SLC9A9, SLCO3A1, SLCO4A1, SLK, SMAD2, SMARCA5, SMC2, SMC4, SMPDL3B, SMS, SMYD5, SNAP25, SND1, SNRNP200, SNRNP70, SNRPA1, SNRPB, SNRPD1, SNRPD3, SNRPE, SNTB2, SNU13, SNX12, SNX17, SNX27, SNX3, SNX5, SNX6, SOD2, SORD, SPAG1, SPAG9, SPECC1, SPPL2A, SPTAN1, SPTBN1, SPTLC1, SQSTM1, SRGAP1, SRGAP2, SRM, SRP14, SRP68, SRP72, SRP9, SRPK1, SRRT, SRSF1, SRSF6, SSBP1, SSR4, SSRP1, ST13, STAMBP, STAT1, STAT3, STIP1, STK10, STK24, STK3, STMN1, STRAP, STRN, STRN3, STUB1, STX16, STX3, STX4, STXBP1, STXBP2, STXBP3, SUGT1, SUMO2, SYAP1, SYNCRIP, SYNGR2, TACC2, TAGLN2, TALDO1, TAOK1, TAOK3, TARBP1, TARS1, TAX1BP1, TBC1D10B, TBC1D13, TBC1D15, TBCA, TBCB, TBCD, TBCE, TBK1, TCAF1, TCEA1, TCP1, TECR, TES, TFG, TFRC, TGFBI, TGFBR1, TGFBR3, THBS3, THBS4, THOC3, THOP1, TINAGL1, TJP1, TJP2, TK1, TKFC, TKT, TM9SF2, TM9SF3, TM9SF4, TMA7, TMC6, TMED10, TMED7, TMED9, TMEM106B, TMEM138, TMEM45A, TMEM50A, TMOD3, TMX1, TNFAIP2, TNFAIP8, TNFRSF10A, TNFRSF10B, TNFSF9, TNIP1, TNPO1, TNPO3, TNS1, TNXB, TOLLIP, TOMM34, TOP1, TOP2A, TPD52, TPD52L2, TPI1, TPM2, TPP2, TPT1, TRAF2, TRAP1, TRAPPC11, TRIM25, TRIM28, TRIM47, TRIOBP, TRIP10, TRIP13, TRIP6, TRIR, TRMT1, TSG101, TSKU, TSLIG3A, TSN, TSPAN14, TSPAN3, TSPAN4, TSPAN6, TSPAN9, TTC39C, TTC4, TTLL12, TTN, TTYH3, TUBB, TUBB2A, TUBB3, TUBB4A, TUBB4B, TUBB6, TUBG1, TUBGCP3, TUFM, TWF1, TWF2, TXLNA, TXN, TXNDC5, TXNRD1, TYMP, TYMS, U2AF1, U2AF2, UAP1, UBA1, UBA2, UBA5, UBA6, UBAP2L, UBASH3B, UBE2D3, UBE2L3, UBE2M, UBE2N, UBE2O, UBE2V2, UBR4, UBTD2, UBXN1, UCHL5, UFC1, UFD1, UGDH, UGP2, ULBP3, ULK1, UMPS, UNC45A, UNC5B, UPF1, UROD, USO1, USP10, USP14, USP15, USP47, USP5, USP7, USP9X, UTRN, VAMP3, VAMP8, VANGL1, VAPA, VARS1, VASP, VCL, VCP, VIM, VNN1, VPS13C, VPS25, VPS26A, VPS28, VPS29, VPS33A, VPS35, VPS37B, VPS45, VPS4A, VPS4B, VPS50, VTA1, VTI1A, WARS1, WASF2, WASHC4, WASHC5, WBP2, WDFY1, WDR26, WDR44, WDR48, WDR77, WDR82, WLS, WNK1, WNT5A, WNT6, WWP1, WWP2, XPO1, XPO5, XPO7, XPOT, XRCC5, XRCC6, YARS1, YBX1, YES1, YKT6, YTHDF1, YWHAB, YWHAE, YWHAG, YWHAH, YWHAQ, YWHAZ, ZC3H15, ZC3HAV1, ZC3HAV1L, ZDHHC14, ZDHHC20, ZDHHC5, ZWILCH, ZYX, ZZEF1
Column: 44319_2025_607_MOESM1_ESM.xlsx-enriched-Genes

Genes (45): ACTBL2, APOBEC3B, C11orf86, CACHD1, CBX5, CNOT10, COX6C, DHX33, DIMT1, EED, EIPR1, ELP6, F3, FOXK1, HADHA, HFE, HS2ST1, HSD17B12, IWS1, LARS2, MBP, METTL26, MKRN1, MLF2, MRPS27, MTM1, PARP12, PDHA1, PHF14, PNN, POLDIP2, POLR1B, PUM3, SDHA, SEC61A1, SECTM1, SLTM, SUSD2, TCIM, THOC2, TNIP2, URB2, USP43, YBX3, ZFR
Column: 44319_2025_607_MOESM1_ESM.xlsx-appeared-Genes

Genes (40): ATG101, ATG16L1, ATG3, ATG7, ATG9A, CALCOCO1, CHMP2A, CHMP3, CHMP4A, CHMP4B, GABARAP, GABARAPL1, GABARAPL2, HGS, MTOR, MVB12A, NBR1, NCOA4, NPC1, PDCD6IP, PIK3C3, PIK3R4, PLAA, RAB1A, RAB1B, RAB2A, SQSTM1, TAX1BP1, TBK1, TGFBI, TSG101, ULK1, VCP, VPS25, VPS28, VPS37B, VPS4A, VPS4B, VTA1, VTI1A
Column: 44319_2025_607_MOESM1_ESM.xlsx-autophagy_linked-Genes

Paper: PMC12678799
